Paper: PMC4429542
Gene lists read by software from the paper's tables and supplementary files (Rummagene). Names were converted to human gene symbols, whatever the organism studied; row order is not kept.

Column: srep10132.pdf-1-Gene_Symbol
Genes (14): RARB NPTX2 ENC1 HSD3B1 HSD3B2 ASS1 CCDC3 FREM2 DUSP10 ANGPTL1 CFI DUSP6 ASCL1 PLK2

Column: srep10132-s1.pdf-0-Gene_Symbol
Caption: Supplementary Information
Genes (32): THRB C1RL CPM DPYSL3 KCNK2 GCNT1 ETV5 NTM SELENOW FHL2 ZMIZ1 FAP NID2 TP53INP2 SERPINA5 GRPR TRIB2 TNFSF10 PGM2L1 SLC9A2 BHLHE41 RNASE2 CD160 SV2B IGFBP7 ADGRG1 UNC5B ARHGAP20 LAPTM4B IRF9 CYP21A2 MAP3K5

Column: srep10132-s1.pdf-1-CD22
Caption: Supplementary Information
Genes (24): OLR1 TC2N CFAP126 LCP1 RANBP3L OLFML2B GRIN3A ABCA5 DOCK4 MARCHF11 SATL1 SLC1A3 FN1 PCDH20 CCDC80 ADGRL3 TMT1B KIF16B SVEP1 KCND2 RASGRP3 ZNF578 IDO1 KLRG1
